Source: Rummagene, which extracts columns of genes from supplementary tables. Genes are given as human symbols even where the study used another organism, and not in the table's order.

Genes (907): ATF6, DCAF8, HHIPL2, S100A7, LCE2D, TCHH, SLAMF1, H2BC21, KPRP, OR14A2, S100A14, OR2T3, ATP1B1, UCHL5, MAP10, BECN2, MTMR11, CREB3L4, CTSS, RAB4A, RPS6KC1, HRNR, GJC2, SNAPIN, S100A3, SMCP, C1orf105, INSRR, OR2T4, LAD1, DHX9, RIT1, ZNF678, UCK2, PPP2R5A, TPR, F5, DARS2, SDE2, LAMC2, PHLDA3, UAP1, LINGO4, RNPEP, PLXNA2, IER5, OR2M4, SIPA1L2, FCER1A, ADAR, DDR2, SLC45A3, GPR25, COA6, GPHRB, PSEN2, IL24, EFNA4, RGS5, STUM, KMO, LCE3D, CD1E, PRPF3, SMG5, NCF2, QSOX1, LCE1A, CD160, HNRNPU, RNF187, TRIM11, MYOC, TEX50, RCOR3, SPRTN, LCE3C, TMCC2, PPP1R15B, XCL2, CRNN, INAVA, SPRR2D, PTGS2, PIAS3, UBQLN4, ANKRD45, ARHGEF11, TMEM183A, SH2D2A, ARID4B, MAPKAPK2, OR6F1, OR2T5, TGFB2, TIPE2, PRELP, SLC30A1, CDK18, CHIT1, LCE3A, VANGL2, C1orf53, GABPB2, RUSC1, LEFTY1, ZBTB18, REN, TPM3, ATP8B2, GARIN4, FMO2, CNIH4, IL20, S100A9, IRF2BP2, PKP1, RUMY1, ATP6V1G3, PRG4, ABL2, CD5L, S100A11, CD1B, TRIM58, H3C13, SNRPE, CNIH3, APH1A, OR2T6, C4BPA, ZBTB7B, H2BC18, TAF5L, RPRD2, HSD11B1, THEM5, CNTN2, SRGAP2B, CD46, CFHR2, XPR1, PGBD5, OR2T27, PGBD2, PMF1-BGLAP, AIM2, ACBD3, H3-4, CHD1L, FCGR2B, UBE2T, DNM3, SF3B4, DSTYK, GPR37L1, BLZF1, ZP4, GLRX2, ZNF281, OR2L13, SMYD3, OR10J4, CHRNB2, NBPF20, C1orf35, SLAMF7, LEMD1, LYPLAL1, PBXIP1, HORMAD1, HSPA6, SLC39A1, VASH2, KISS1, LENEP, FMO5, CD84, H2AC20, RHOU, KCNT2, CFAP141, KCNN3, DEDD, IBA57, SPRR3, RBM34, PEX19, S100A7A, PRRX1, UBAP2L, KLHDC9, SHISA4, OR14K1, CR1L, SETDB1, PLA2G4A, ARL8A, FIRRM, PPIAL4G, OR2T2, FAM163A, ANGPTL1, ITGA10, PARP1, C1orf56, KRTCAP2, LCE3E, ITPKB, PRUNE1, IARS2, BCAN, KIF14, TMEM63A, FLG2, CRABP2, EFNA1, OR2G2, CCSAP, SDCCAG8, TNFSF18, RNF2, LCE2B, PDZK1, DNAH14, DYRK3, FASLG, MR1, OR2L5, KCNK1, PCNX2, FCGR1A, KLHL20, SELENBP1, SPRR1B, ALDH9A1, BROX, OR2T8, FCER1G, RGS8, NEK2, PAPPA2, CADM3, OR6N1, GNG4, ZNF124, BRINP3, PTPN7, PEA15, GOLPH3L, B3GALNT2, EXOC8, PGLYRP4, DTL, OR6Y1, RPS27, RGS13, OR2M5, KCTD3, OR2G6, SLAMF8, AQP10, NFASC, HJV, PRSS38, ARPC5, ODR4, FDPS, NECTIN4, TEX35, ADAM15, ADCY10, POU5F1B, TOR3A, KLHDC8A, FCGR3A, OPTC, PYHIN1, RAB25, TMEM9, PYGO2, OR10K2, OR2T12, SLAMF9, FMO4, SLC50A1, AKT3, VPS45, RUMY4, IQGAP3, PCP4L1, PAQR6, OR2B11, OR2T34, OR2T35, OR10K1, PRKAB2, KIFAP3, ARV1, CR2, ZBTB41, CLEC20A, WNT9A, ACTA1, TOR1AIP2, RCSD1, CAPN9, CD1D, AVPR1B, UHMK1, OR10T2, CASQ1, FAM177B, KCNH1, FMO3, LCE4A, OR6K3, UFC1, CDC73, MNDA, CELF3, PI4KB, RXRG, MRPS14, PRCC, TDRD10, PPP1R12B, SLC19A2, RFX5, TIMM17A, GUK1, PFDN2, DISP1, PIGC, DCST1, NME7, SEC16B, LAMTOR2, CCDC181, ASCL5, SPMIP3, WDR64, NPHS2, FCRLB, MCL1, NES, CD34, HAX1, OR6N2, ADAMTSL4, OAZ3, PTPRC, SELE, LCE1F, FCRL6, NUDT4B, CACNA1E, CR1, NTPCR, SPRR2G, NUP210L, KPLCE, TATDN3, ETNK2, IPO9, ILDR2, DEGS1, CGN, CIART, TLR5, KIRREL1, MEF2D, ZNF687, CSRP1, CFHR4, GLMP, AXDND1, CD48, ACTN2, USH2A, ADIPOR1, ADAMTS4, FCRL2, SSR2, RGS4, MAP3K21, FMO1, CLK2, ENSA, MAP1LC3C, TMCO1, PGLYRP3, SLC35F3, RORC, LYSMD1, BGLAP, DCAF6, MPC2, TSEN15, SPRR4, ITLN1, KHDC4, CDC42BPA, G0S2, C1orf198, HLX, OR2M3, WNT3A, OR2T1, PPOX, INTS7, PRDX6, ADSS2, VAMP4, GPHRA, TMEM81, FLG, SLC25A44, H2AC21, DENND1B, FSAF1, SLC30A10, NLRP3, GREM2, SPTA1, RC3H1, F11R, NUDT17, IFI16, CD55, NMNAT2, LYST, TTC24, LMOD1, GOLT1A, HSD17B7, H2AC18, CTSK, SV2A, TSTD1, LCE1E, CEP350, H3C15, CRB1, CACNA1S, FLVCR1, FMOD, POGK, VPS72, YY1AP1, OPN3, METTL25B, FCRLA, SHC1, OR11L1, RXFP4, TCHHL1, MRPL55, TNNT2, IL10, CRTC2, SELP, CFAP45, TARS2, EDEM3, ZC3H11A, CNST, ZNF496, SYT2, S100A13, SCAMP3, AGT, PLEKHO1, NPR1, CHML, S100A1, TRIM46, OR2L2, LCE1B, RPTN, DPT, PYCR2, SPRR2A, NPL, TBX19, MPZ, HHAT, ETV3L, DPM3, CFAP126, BRINP2, SLC26A9, DUSP10, OR10J5, SOAT1, S100A8, EIF2D, S100A2, SPRR2E, COG2, TAGLN2, TTC13, SDHC, C1orf21, ARF1, RNASEL, RYR2, SELL, OR9H1, SLC41A1, FCRL3, RALGPS2, GPR137B, TSACC, SPATA45, LMNA, EXO1, NUF2, SUSD4, HDGF, CRCT1, SPRR2F, DUSP12, DISC1, ASH1L, COP1, PPIAL4D, SERTAD4, TRIM17, DENND4B, APOBEC4, JMJD4, SEMA6C, MTX1, LPGAT1, NR1I3, NENF, CRYZL2P-SEC16B, AIDA, METTL13, ITLN2, TOR1AIP1, ECM1, ATP1A4, C1orf115, OR2T29, TAF1A, CA14, ASTN1, NUCKS1, TFB2M, SYT11, PDE4DIP, OR1C1, TEDDM1, IL19, NUAK2, POLR3C, TUFT1, POU2F1, RHBG, SH3BP5L, IRF6, VSIG8, MPZL1, FCGR3B, BNIPL, OR10Z1, C1orf226, FAM78B, LELP1, EDARADD, MROH9, ZNF692, FCMR, MARK1, ERO1B, RGSL1, GORAB, TRAF3IP3, ACKR1, ANGEL2, KCNJ10, GPR52, OR2T33, TMEM79, KCNJ9, ZBTB37, LEFTY2, OR14L1, SLC27A3, ZNF672, B3GALT2, SNAP47, CAPN2, SMG7, EPHX1, FBXO28, NTRK1, PSMD4, PEAR1, MYOG, GBA1, ATP2B4, GPR161, CHTOP, ARNT, TRAF5, PM20D1, CDC42SE1, KCNK2, MIXL1, CAPN8, LCE5A, MAEL, CFH, LTAP1, OR10R2, GON4L, ISG20L2, H3-3A, OR2M2, TNN, IGSF8, URB2, MINDY1, CCDC190, H2AC25, APCS, CAMK1G, TNFSF4, MIA3, HAPLN2, H3C14, COX20, CACYBP, HEATR1, PMVK, BOLA1, SPATA17, APOA2, DUSP23, TOMM40L, RGS16, RIIAD1, LCE3B, B4GALT3, S100A6, ZBED6, SRP9, RD3, KIF21B, SHCBP1L, ZNF695, SCNM1, OR6K2, GCSAML, DRC8, CKS1B, ZC3H11B, FCGR2C, LCE1D, EFNA3, CHRM3, LY9, LGALS8, PBX1, UTP25, MYBPH, RAB3GAP2, LGR6, CYB5R1, ENTREP3, KIAA0040, TNR, PTPN14, PLD5, ILF2, IVL, S100A12, ARHGEF2, RGS2, CERS2, DAP3, THEM4, STX6, MEX3A, C1orf54, NEK7, OR10J1, MRPL24, KIF26B, IGFN1, MT1HL1, POGZ, CD244, PIP5K1A, PRR9, NAXE, METTL18, SHE, TMOD4, CREG1, OBSCN, RRP15, LRRC52, CENPF, FAM20B, CCT3, GPA33, OR2W3, RGS21, SLC9C2, NTMT2, INTS3, NVL, C2CD4D, ENAH, MGST3, LAMC1, C4BPB, ATP1A2, USF1, SMYD2, SPATA46, ACBD6, ELF3, CFHR1, MRPL9, CEP170, SLAMF6, SWT1, RAB13, ADORA1, KLHL12, OR2T7, CENPL, NAV1, YOD1, LHX9, FCRL1, KIAA1614, CFHR3, ANP32E, OR13G1, OR2M7, LBR, COLGALT2, NID1, OR14I1, HMCN1, OR2T10, GALNT2, RASAL2, TADA1, RGS7, CATSPERE, VN1R5, PACC1, IGSF9, SERPINC1, PPFIA4, LRRN2, DESI2, PKLR, EPRS1, ESRRG, NIBAN1, PRRC2C, PDC, PIK3C2B, LCE1C, UBE2Q1, SYT14, ATF3, GLUL, LAMB3, SCCPDH, SLC60A1, RBBP5, TOMM20, PMF1, CD1C, PFKFB2, MUC1, GATAD2B, OR2G3, NIT1, PROX1, MTR, JTB, OLFML2B, CAMSAP2, SNX27, LRRC71, BPNT1, NUP133, CTSE, CHI3L1, AHCTF1, THBS3, BATF3, ANXA9, COQ8A, HCN3, H2BC26, FMN2, LHX4, LIN9, WDR26, COPA, TARBP1, LCE2A, OR14C36, ZNF669, RGL1, OR6K6, FLAD1, ARHGAP30, S100A4, SUCO, GGPS1, NOS1AP, TNNI1, MSTO1, FH, C1orf74, DDX59, ELK4, RO60, OR2AJ1, FCRL5, GPATCH4, SPRR2B, TRMT1L, OR14A16, MDM4, ETV3, ACP6, PSMB4, NHLH1, USP21, TRIM67, RABGAP1L, S100A16, LCE6A, ZNF648, CFHR5, PEX11B, CD247, BTG2, SOX13, NR5A2, PIGR, ANKRD35, FCRL4, PIGM, FAM89A, RABIF, SCYL3, TIPRL, FCAMR, OR2L3, PLEKHA6, RGS18, NDUFS2, S100A10, TP53BP2, RGS1, GNPAT, MLLT11, XCL1, FCGR2A, LAX1, CRP, ASPM, SFT2D2, ABCB10, VHLL, LMX1A, DCST2, IL6R, OR6P1, C1orf116, NSL1, SH2D1B, POLR3GL, NCSTN, BCL9, TDRKH, IVNS1ABP, RAB29, CD1A, S100A5, TSNAX, SPRR1A, CCDC185, OR2C3, KDM5B, SEMA4A, OR2AK2, GJA8, F13B, TDRD5, GPATCH2, LCE2C, EGLN1
Column: mmc1.xlsx-chr1q_multi-omics_analysis-hgnc_symbol

Genes (1036): NCAPG, TMEM150A, ASF1B, PTGS1, RASA3, RHEB, RNF103, MSH2, PSME2, KIF14, SERPINE2, NEK11, TEDC2, VRK1, SLC38A1, BUB1, RTL8C, SATB1, SGPL1, NOP58, SNRPB, CHML, FBXL8, LRRN2, ZBTB22, ARL13B, CSE1L, RRM1, KNTC1, SMCO4, ASPM, NHLRC4, PKP4, CD79A, PCLAF, NPM3, MCM4, RECQL4, ESPL1, CHPF2, LMNB2, H3C6, IPO5, IL24, ITPKA, VWA7, HBP1, IFIT3, STAT2, TXLNB, PIF1, FNDC3A, SKA1, NEFM, FKBP4, NAA50, LYAR, HPRT1, LRRC58, FANCI, SAPCD2, XRCC2, CENPA, MYH10, KIAA1549L, TRIM59, ADM, CKS1B, TXNDC17, POC1A, ATAD5, PER2, CDC25B, EXOSC2, SMS, SDR42E2, CKAP2, YES1, PIMREG, COPRS, SSRP1, AZIN1, DBF4, PON2, UCHL5, LDOC1, SYNJ2, RAB11FIP1, CCND2, KLHL23, LRRC45, MAN2B1, PLK4, GGCT, TERT, CHRNA1, NMRK1, RNFT1, CENPH, PGGHG, CDKN3, NCAPD2, TSPYL2, HAT1, CIP2A, CASP8AP2, MAGEC3, XRN2, MBOAT2, PARPBP, MIS18A, ARHGAP19, B4GALT6, FOSL2, TMEM8B, PIK3C2A, SUV39H1, ITGB7, KIF11, SH3YL1, MYBL2, CCDC34, MYO1D, HECW1, CEP135, SRRD, ORC6, PARP8, TMEM175, KYAT1, ZSCAN30, TAGLN2, POLA2, KIF21A, ARSG, AMOTL1, TMEM106C, PHGDH, SAE1, WDR91, H2AX, ABCB10, KPNB1, WDHD1, SRSF2, NUP205, KCNS3, CDK2, ASPNAT, VMA21, DCK, NRGN, CENPL, P2RX4, DHCR24, KDM7A, SUV39H2, ZBP1, SLC29A1, CENPX, MYCBP, CENPK, CDT1, ACAT2, C9orf40, TEAD4, TRIM66, PRR11, IRAK2, NLRP1, TTLL3, RRM2, CHEK2, BAZ2A, POLD2, MBD2, HELZ2, TROAP, RPA1, DIRAS1, SLFN5, PARP12, LDHB, PBK, THNSL2, DDIAS, KIF21B, SSR3, TRANK1, CDCA7, DUSP5, COPS6, RAB40B, DMRT2, TSFM, OIP5, RBBP4, RUVBL2, MCM6, CALM1, MKI67, KNL1, TSPAN13, MCM8, NUP107, TMEM201, SAMTOR, KDM1A, ZER1, MAPK7, CUL7, EPHX2, CCDC138, JPT2, MRPS23, PRKAR2B, SETBP1, RHBDL3, CIT, DNHD1, GNAZ, KCTD21, SAP130, TMED8, FANCC, C1orf174, PTTG1, HS3ST1, PDXP, PHF5A, RBBP8, ATG9A, ADAM8, HAUS3, ZMAT3, AZIN2, C12orf75, MRPL11, ESCO2, DERL1, RACK1, PXMP2, ARHGAP6, BAZ1B, MSH6, DDX50, EZH2, HAUS8, ORAI3, DYNLL2, CDK1, DLGAP5, BRCA1, KPNA2, TRIP13, ANKLE2, AKAP6, IFFO1, SLBP, KIF18B, CDCA8, SMTN, KIF20B, TTF1, TFAM, CPEB3, SLC27A2, PIGX, CTPS1, PIK3IP1, NME1, TOPBP1, GK, DAZAP1, WDR45B, TTL, PCED1A, APBB3, POLR2I, SKA3, DDN, E2F8, NUSAP1, AKAP12, SZT2, ZFYVE26, TUBGCP3, DNAJC16, SLC35E2B, SLC39A13, PAQR4, CCDC150, MYB, OGT, EXOSC9, AMD1, C17orf100, CHAF1A, MCM7, HERPUD1, HROB, TMT1A, PINK1, PDCD7, MELK, SANBR, IMMT, SEPHS1, UNC13B, SRSF4, SMIM14, DEK, HMGXB4, ILDR1, CISD1, SPINDOC, ARF6, HSP90AA1, ATP8A1, THBS3, ILF2, FAR1, ABCC10, HBS1L, SNRPD1, CGAS, WRAP53, CDCA7L, ANKRD9, BAZ1A, EIF4A3, LEO1, RBM3, PRRG4, BORA, SPIN4, NUCB2, CENPW, CCNB1, ZNF704, ING1, HELLS, CEBPG, EME1, PTPRD, DERA, SNRNP25, FASN, KMT5A, DNA2, BUD31, POMGNT2, YPEL2, NDC80, ARL6IP6, LSM5, HAUS1, ICAM1, YEATS4, YPEL3, PLK2, PLK1, SNX5, GINM1, INCENP, RAD1, RRP1B, DNAH1, OVOL2, MELTF, S100A13, DTYMK, SNN, RNF19A, PHF13, SPC24, NEDD1, TBC1D10C, MPHOSPH6, EXOSC8, ATG2A, UBE2S, USP1, NPEPL1, CCDC14, TPX2, DEPDC1B, PASK, POLE, KIF23, RPL39L, PLD3, TEDC1, LGMN, CALCOCO1, SLC37A1, KCNQ5, SEC31B, SRSF7, SLC5A3, SAMD12, PTMA, CNTROB, NRM, GMPS, COMMD4, GLO1, DBF4B, UBALD2, HEMGN, RHOA, WDR62, MXD3, HNRNPR, USP13, CHCHD3, SMPD4, KLF11, BAHD1, PHYH, GRN, UBA2, MEX3D, N4BP2, QSER1, L2HGDH, ULK1, TEX30, ECT2, ARHGAP11B, N4BP2L1, FAM120AOS, EMC9, GLRX3, IFNGR1, CBX1, ZNF467, TLR4, SLC35F5, GARRE1, GNG7, E2F7, SLC2A11, AMPD3, OTOGL, TNFRSF14, CA8, TOMM5, PAM, HAX1, HMGB3, GRHL3, LYST, STIL, TNRC6B, GATAD2A, SRSF1, MRPL37, MCM2, CCDC167, GTSE1, CENPE, BEND3, DSCC1, ARHGEF40, TXNDC16, PRKDC, TIMM50, CLCN6, AFG2A, SLC1A5, TIMM10, FEN1, SLC25A5, WDR76, APEX2, GINS2, CHEK1, POU2F2, H2AZ2, DONSON, RREB1, DDX39A, CNTLN, ADGRA3, EPOP, F2RL3, HLTF, NUP43, DNAJC9, DENND6B, AURKA, LILRB4, ACSL1, UBR7, HPF1, CCP110, RAD54L2, DUT, PPA1, P2RX1, ARHGEF26, DHFR, PNRC1, DCLRE1C, STAT6, SVIP, CENPM, TRAIP, FKBP5, PKMYT1, SAP30, KIFC1, HBB, PEG10, KIF22, GUCY1A1, MST1, RNF207, RCC2, SUZ12, FOXM1, DLG1, TLCD3A, PUS7L, RNF123, KIF15, STMN1, SLC20A1, POP7, TP73, FAM111B, HAUS5, PCNA, CENPU, SCD5, ATAD2, ACCS, ERLIN2, CCDC85C, ICA1L, SKA2, MRM2, CBX3, TBC1D17, USP39, CFL1, SREBF1, SLC39A8, POLD1, IDNK, SOAT1, PRELID3B, CENPF, CYTH4, THOP1, ELP5, E2F2, NDC1, POLQ, HSPA8, DOCK4, GBP3, GINS4, KANK2, FGD2, ZGRF1, NUDC, SLFN13, H2AZ1, FANCD2, METRN, CEP57L1, RNF168, CDC25C, ACAA2, RFC2, DYNC2I2, PLB1, RORC, MCM10, HUNK, ZNF519, RANBP1, CSNK1G3, ERMAP, DEPDC1, SPAG5, CKAP5, SMC4, CEP76, PI4K2B, NEURL1, CRY2, UNG, PSMC3, ZWILCH, TCEA1, MBD3, UHRF1, HSPE1, NECAP1, GJC1, GLA, CREBRF, RNASEH2B, TET2, HTATSF1, ACP2, ITPRIPL1, DCLRE1B, PACSIN3, MID1, CLEC7A, RADX, RNASE6, TEPSIN, CLSPN, LIG1, NCAPH2, HMGB2, SHFL, FANCB, SOX12, EPAS1, MAGOHB, CHAF1B, BARD1, CCND3, LMBR1L, CNTNAP1, CEP78, NCAPD3, LEF1, CDCA4, BUB3, TRA2B, C18orf54, ANXA5, POLA1, CYB5B, IMP4, DPH2, HSPG2, HMBS, MCM5, CEP55, EEF1E1, CASP2, HNRNPD, NUDT1, C1QTNF6, FANCL, IDI1, NEK2, POLR3K, MFAP3, LSM11, RNF170, ANKRD24, IZUMO4, ATP1A1, CDC25A, FOXO4, HMGN2, LONP1, FARP1, NEIL3, CDC45, SNX18, FLNA, CCNB2, PTPN3, GGH, NEMP1, CST3, SET, FZD1, RAP2A, YWHAH, CENPN, SGSH, ARHGAP11A, GINS3, WDR11, TOP2A, WEE1, IRF7, NEMP2, NUP85, HES6, GMNN, CCNE1, SNRPF, ANP32B, SACK1D, UQCRFS1, HDGF, CCHCR1, HMGB1, RAD51AP1, LSM2, AP3M2, MIS18BP1, LDHA, PNPLA7, DIAPH3, KPNA5, TCN2, GSTO1, CCNA2, PHF19, KIF18A, SGO1, ANP32E, TCF19, TYMS, SPINK2, SIAE, OCRL, PITX1, TNFRSF10B, IVNS1ABP, ERI1, AURKB, RAC3, LENG8, CBX5, HACE1, SPC25, FDPS, CCDC6, LRR1, TP53I3, ARHGEF17, TTK, HNRNPA2B1, FANCG, C5AR2, SLC67A1, RAB28, SYNCRIP, CEACAM1, LGALS1, CLPB, SRM, ASRGL1, PLA2G6, CSRNP1, ARMC6, NUP50, DDX21, RFC4, NAE1, SCD, CACYBP, SHANK3, GALT, RAD51D, ENC1, RCC1, NCAPG2, UBE2C, CEP152, ADI1, PRPF38A, PRPSAP1, HNRNPA3, MBD4, PSD3, SPDL1, TFDP1, GDF11, CD86, BRI3BP, THOC3, TONSL, RAD54L, FANCM, HNRNPC, TMOD2, SLC7A5, SGO2, ERV3-1, TACC3, NABP2, DDX46, SMPD3, CCDC180, NUAK2, ADD2, KDM5B, SLCO4A1, HAUS6, ADGRG5, C6orf120, YPEL5, SLC25A20, PRPS2, TMEM63B, TMPO, FBXL14, HAUS2, GABARAPL1, ABRACL, ZNF48, GEN1, DLAT, SAMD1, SP100, H6PD, CENPI, SERPINI1, TFRC, ACTG1, IFIT5, ADA2, GAS1, NT5DC2, NCAPH, FCMR, ZNF273, NSD2, HAUS4, CHLSN, CMSS1, KHK, ZEB1, KRR1, FN1, LSM4, POLE2, NASP, LSM6, KIF4A, RMI1, HMGN1, BRIP1, CDC20, PLEKHG7, TCP1, CENPP, DOHH, WDR5, MAP3K20, PER1, HMGN4, GPT, EXO1, INSIG1, TIPIN, PLD4, FMN1, PALM3, PFN1, CABLES2, NPM1, HSH2D, RMI2, RGS16, CYCS, HECTD3, MCMBP, CDCA5, CDC7, PLCXD1, XPO1, NUDT21, ENTREP1, LRRC8C, PPM1L, ALYREF, RFC5, CTNNAL1, RIF1, CBLN3, HMGN5, SPIN3, SLC12A4, HSP90AB1, FABP5, CMC2, ZMAT1, HEYL, MAD2L1, CYP26A1, PRDX4, RUBCN, HSPH1, FLNB, RPA3, TIMELESS, PGP, PSAT1, XRCC5, KLHL24, ORC1, MTERF3, HASPIN, HJURP, RASGEF1B, ERCC6L, ABTB1, MCM3, PPM1G, NBR1, FAM111A, RIPOR1, SMC1A, RAN, RTKN2, HACD2, NEURL1B, CD55, ACOT7, ZWINT, UBE2N, TICRR, ZNF367, IMPA2, BUB1B, TIPE1, PSMC3IP, H2AC6, ZNF740, PLCXD2, RACGAP1, CAMK2D, NUCKS1, NUP37, PPIH, DBR1, ST7, ARHGAP33, PTMS, PDSS1, ADAM9, BMAL2, MMS22L, GAS2L3, SAAL1, MID1IP1, GINS1, BLM, AK2, SEMA4B, PCED1B, DTL, SUPT16H, HADHB, C4orf46, BRD7, ITGAL, YARS1, SLC35D1, POLD3, TTLL5, TK1, SLF1, TNFRSF10D, GFI1, ATP5MK, KIAA1191, XRCC1, UTP18, CDCA2, GPR155, RHBDF2, MAP3K5, ESYT1, MRE11, PSIP1, POLE3, CCNF, CDH24, MICAL1, SNRPA1, ACTL6A, LRRC14, EIF2S2, MTBP, CCDC15, SMC5, GPR180, CPAP, TPI1, ITGB3BP, FBXO5, ZDHHC8, CHAMP1, ZBTB40, PARP1, UBE2T, FBL, WDR26, MFAP1, TBC1D31, SNRPA, KIF2C, LMNB1, EBP, PM20D1, GPSM2, PKM, BIRC5, CTDSPL, CDCA3, E2F1, RFC3, GOLGA1, SLC25A10, SHCBP1, LBR, CEP68, MX1, BRIX1, TCP11L2, DNMT1, IFIT1, RBBP7, ABCD1, KIAA1217, SLC2A6, FAM110A, ELOC, CDC6, UGP2, FUT9, NUF2, DCAF13, PBX1, FGD4, PLA2G4A, SMC2, SRSF3, IPO9
Column: mmc2.xlsx-PBX1_kdRNAseq-hgnc_symbol

Genes (725): MYBL1, WNT5A, GLUL, EMP1, SRI, SUCO, MAPK3, SH3GLB1, RAPH1, TICRR, PARL, MRPL35, LRRC8A, CNIH1, LRRC59, TRPV3, P2RY10, DCP2, MRPL9, TERF2IP, MAP3K3, GNG2, BICD2, LRP2BP, NECTIN3, SEMA6D, G2E3, TIPE1, IDH1, RNF138, CD53, FTL, SYPL1, SOX2, STARD5, HAVCR2, TCN2, TRIM24, HNRNPUL2, CCDC134, DEPDC1, GMPS, ARHGDIB, MESD, CD276, CDH2, MCFD2, CD200R1, SQLE, GM2A, PIK3AP1, DYNC1H1, ZFYVE16, PI4K2B, TUBA1A, PWP1, KITLG, MAMDC4, EPAS1, GOLM2, P4HA2, ZNF704, FUBP1, ATG9A, SMPD3, CDK2, SORT1, NAV2, EIF3D, SDC2, BMP6, POLQ, DNAJB6, ST3GAL2, SLAIN1, ARF6, ASB13, UBE2QL1, SH3YL1, MOB1A, NIPAL2, RBMX, SLC49A4, ARID5B, MCM4, DNAJC19, CCDC9B, ASH2L, ENDOD1, ANXA2, UBE4B, CXCL10, DNAJB4, PLOD1, ACSS2, ALDH16A1, LARP4, ACAP1, MCUB, CALHM2, DDIT4L, USP13, APIP, KBTBD8, GRK2, CAV1, IKZF1, HLA-F, PDLIM1, ARID2, POLR2M, NCK2, CCL5, SASH3, SDC1, SENP2, MEAF6, SAMD9L, CTDSPL, E2F1, SCAMP5, HMOX1, GDF11, CDHR1, DRG2, HBB, GNB5, REEP1, BCAN, CORO1A, ARHGEF1, ITGA3, TP53I11, ZNF623, MAT2B, FAAH2, TMTC3, ANKFY1, PTPMT1, SNCAIP, PLXNA3, ADCY6, ITGA8, ANXA4, F2RL3, PFN1, FAM91A1, IER3IP1, TTLL12, RTF1, UGP2, WNT5B, ANLN, ZNF703, STK35, ZMYND19, MYCBP, RMI2, CASP1, RELN, RPL15, NDE1, BMF, RCC2, BIN2, PLD3, MARCKS, ITGB8, TAF10, CCL3, NPC1, OPN3, NR1H2, PHF7, SLC7A8, AURKB, YIPF1, ORAI3, CCR2, NEK2, MDFIC, DNAJB1, CENPH, SPOPL, RYK, NEXMIF, BLOC1S3, SPON2, BLNK, RASSF6, HSPH1, CCNB1, RNF111, PARP12, AKIRIN2, MT-ND2, ARF5, CPAP, LIMD2, IPO7, ODC1, DENND6B, LIN54, CDAN1, TTC7A, RAB21, DUT, KIF11, UBXN1, RASA2, TRIB1, ARPP19, CPNE5, NFE2L2, WBP11, CNN2, CGGBP1, STON2, SRSF3, FOXM1, CD38, CLU, ATF4, LAMC1, DHCR24, STXBP1, ARHGAP45, TMSB10, PLA2G15, AP3S2, DOK3, RAB1A, IRF4, ARL6IP1, KLF3, STX10, RFX3, NAA50, DNAJA1, ZNF3, BHLHE41, ADM, SYNJ1, FBXO6, DDIAS, RPS2, ARHGAP27, FAAH, LPCAT4, BARX2, FCHSD1, GTF2A1, CRACDL, SCNM1, RHOH, SCD, CHST15, FHOD1, UBR4, DGKE, ITM2A, PDZD8, AVPR2, PTBP3, TBL1X, INPP4B, DCAF4L1, ATP13A3, CREG1, SESN1, CLK1, PSMB9, RNFT2, ICA1L, TMTC1, SRSF2, SESTD1, IL27RA, RAP2A, DHX34, SHTN1, DMPK, DYRK2, DERA, DCLRE1B, TRIM52, MEX3C, CACNB1, AIDA, PYURF, LDLR, BMI1, CNKSR1, SLC7A1, CAMK1D, ALDOC, DDX5, CASK, MASTL, NLRC5, REEP5, SULF1, PMF1, TOP1, EXOSC9, COMMD2, RBM8A, HSPA5, PEX19, C11orf96, MAP3K12, HSPA4L, APOBEC3B, LGI2, DRP2, SP110, SOX4, LYST, LGALS1, SPATA2, ABRACL, MT-CYB, SLC44A2, CHDH, MELK, BCL7B, CXorf38, PCBD1, C21orf91, TNFRSF10A, STAT3, RPRD1B, DDHD1, FCRL6, SAE1, SNX22, KLHDC3, CTNNBIP1, AMMECR1, TLR4, PRKCA, HP1BP3, RPS6KA4, TRIM2, CDC42EP3, ZNF367, MCL1, SLC6A6, TOR1B, MT-ND4, LY6E, ABTB1, GFRA1, ARHGEF17, DUSP4, TRAF5, HGF, KIAA1143, POU2AF3, DHFR, SIN3A, KCNA3, TTN, FITM2, FLNB, POLN, GLA, TCFL5, POGLUT1, GIMAP8, TRAF3IP3, NEU3, LMO7, NEU1, SC5D, MX1, MAGEH1, HMGB2, THOC6, STAT4, TMEM87A, NFYA, PRPS2, SUB1, CDCA7, ANXA5, CCDC43, PARP8, FDFT1, RAB8B, ULK3, HDGF, ID3, ZDHHC11B, TYMS, GGA2, LAMB3, DPY19L1, PDCD10, SLC25A23, PLEKHO1, MSMO1, ZDHHC14, KRR1, MAGOH, ATM, HNRNPR, GALNT2, CEP128, PDE3B, PDIA6, EPDR1, HBS1L, NEB, LRRN1, TPM4, HROB, ARID3A, RHOB, ASPH, RAB14, CORO6, TRABD, SRP19, ZSWIM6, FURIN, NDNF, DUSP5, ZNF638, DICER1, ERMN, IGFBP3, SH3BP1, CD9, FNDC3A, GYG1, SELENOI, GRK6, TUSC2, MCC, GPLD1, PRPF40A, HUWE1, NR6A1, LAPTM5, ANKRD13C, HIVEP2, C17orf67, RPN2, GPATCH11, BET1L, INSIG1, MSH6, LAT2, NEURL1B, CDCA7L, METAP1, CEP104, STARD3NL, CTTN, FAS, TFAP4, HNRNPDL, PTPRD, RBX1, TGFB1, CD164, GLMP, IFT54, NMI, CCL3L3, DDN, BTN3A2, KCNQ5, ZNF780B, TFDP2, TSC22D2, CPS1, HMGN4, CD82, GABPA, SCN9A, PIDD1, AIFM2, FARSB, ZMYM4, MORF4L1, PSMB5, ADA, NT5C, MED20, SNX13, YTHDF3, RBM3, SLC2A6, TOMM20, ADRB2, RSRP1, RAPGEF5, VEGFA, IL21R, DGKG, TOMM5, CAPN2, TSPAN7, TROAP, TLE1, CARD11, SREK1IP1, PDE7A, ZSCAN30, NFIL3, NHERF1, MALT1, CD44, GBP3, ZMAT1, DHCR7, LAMTOR1, DEK, BCL2, IFIH1, AMH, CCND1, FAN1, UNG, DTX3L, ARL4C, CLTC, ERI2, NECAP2, NR2F2, P4HA1, RASGRP3, ZNF740, PCNA, HPGD, PSME4, NUDCD2, SERINC1, ACTG1, LSM10, ZNF385A, CDK19, STIP1, ABR, AMPD1, KIFC3, TRIB2, ATP6V0E2, ACADVL, SELENOW, TIMM8B, CTDSP1, TRIM37, PEX6, RND3, ZNF598, HIPK2, CARS1, CHST12, TJP1, SLC16A6, ANKS1A, NCAM1, PRCC, STAU1, DUSP6, RPRM, HES1, APOL3, TMEM39A, TRIP11, CXCR4, CILK1, SLC16A9, ATG13, ALDH5A1, DLG5, KIF1C, SLC30A1, SLC2A11, E2F2, MSANTD4, KPNA2, DPH3, NDUFAB1, LRRC8B, TIAM1, BLZF1, SUMO3, GSDMD, IDH3B, PTTG1, TGFA, IER5, TMEM245, RSL24D1, GNA11, PECAM1, SOS1, NUAK1, RNF103, INTS3, TOB1, HDAC3, FBXO28, CHORDC1, SPRED1, MINPP1, KLHDC10, DCTN4, LARGE1, TSGA10, TWSG1, PRRC1, PCLAF, CHRAC1, UBR3, TMEM141, RUFY3, GXYLT1, XRRA1, CSRP1, AGFG1, SLC37A1, KMO, EPHA7, PPP2R2B, KDM7A, ADAMTS2, KLRC1, HTATIP2, HMGCR, ZCCHC10, HNRNPLL, CHCHD7, FAM117B, MCM7, GAS6, PLA2G4A, TENT5C, PRKACA, IFIT5, TSLIG3A, CYP51A1, YDJC, CDKN3, RCAN3, IMPA2, BIRC3, PSMB8, PTMS, RAB26, SPRED2, TCAF2, PLXNA2, ZNF117, DDIT4, MED10, AQP3, PCYOX1, SELENOP, TCF4, TATDN2, CCL4, MCTP2, DCTN2, ADD2, ATP6V0A1, GTPBP10, LUC7L3, ERV3-1, SNX18, UBA7, C21orf58, FAXDC2, HLA-A, SIRPA, SF3B5, NXT2, CX3CR1, LMAN2L, SPC24, DOCK9, EIF2AK2, MAN1A2, ZP1, COMMD7, LRRC8C, CENPI, CCNF, ABCA2, MT-ND1, MSANTD2, IL23A, SSBP2, UHMK1, SCNN1G, EPSTI1, EFEMP1, CIRBP, ZNF37A, TP53INP1, DNMT3B, SRSF8, CTSB, ZFP92, CDC7, MARCKSL1, ZNF224, TIGAR, CTSD, MYH15, CDCA2, ELFN2, ACTR3C, TNFRSF10D, PIR, PCGF6, CANT1, TAOK1, FRMD3, MORF4L2, HMGN5
Column: mmc2.xlsx-FOXM1_kdRNAseq-hgnc_symbol

Paper: PMC13127299
